Paper: PMC12905139
Source: Rummagene, which extracts columns of genes from supplementary tables. Genes are given as human symbols even where the study used another organism, and not in the table's order.

Column: 41598_2026_Article_37627.nxml-Table_2-Treatment_group; 41598_2026_37627_MOESM1_ESM.docx-1-Sample_groups
Genes (5): BTNL2 HLA-DRB1 SP1 SP2 SPTB
